Source: Rummagene, which extracts columns of genes from supplementary tables. Genes are given as human symbols even where the study used another organism, and not in the table's order.

Genes (20): ALCAM, APC, BCL2L11, CDK6, EGR2, EPB41L3, FOXP1, ICAM1, IL6R, ING4, LATS2, NDP, NDST1, PTEN, RB1, RUNX3, SIRT1, SLC4A1, SMAD4, TCEAL1
Column: fcimb-01-00021.nxml--Target_mRNAs
Caption: confirmed mRNA targets, and the biological processes affected is shown in Tables A1 and **A2**  miRNAs upregulated in gastric cancerNDPDCD4RECKPTENIL-6RAE1p57BIMAPCPHBZBTB10SIRT1FOXP1p21BIMRB1p21BIMCDK6DICERRUNX3SMAD4EGR2IKK-ε, SMAD2FADD, PKIαNDST1ALCAMZEB1, ZEB2BCL2, XIAPp27, p57PTENICAM-1EPB41L3LATS2CBX7, RBMXL1ING4

Paper: PMC3417373
